Paper: PMC5517520 (part 15 of 64)
Source: Rummagene, which extracts columns of genes from supplementary tables. Genes are given as human symbols even where the study used another organism, and not in the table's order.

Column: 41598_2017_5960_MOESM5_ESM.xlsx-Supplementary_Table_5-Unnamed_72
Caption: (PKSP) search to identify novel putative substrates of these kinases. The resulting search produced 1234**5**  Supplementary Table 5
Genes (5): CKB, CKM, CKMT2, CKMT1A, NUP98

Column: 41598_2017_5960_MOESM5_ESM.xlsx-Supplementary_Table_5-Unnamed_76
Caption: (PKSP) search to identify novel putative substrates of these kinases. The resulting search produced 1234**5**  Supplementary Table 5
Genes (130): LY6G6D, OTUD6A, STT3B, RGS17, HOATZ, ASAP3, ROGDI, EZR, MAML3, HIF1A, PREX2, RFC1, DOCK8, TIAM2, LCT, MTCL1, UBR5, IFT88, KRT20, SRSF11, TRIOBP, TJP2, PKD2, SNRNP70, PPEF1, PPIL4, HECTD1, PNISR, MNMIP1, MYOM1, SIN3A, CCNL2, LLGL1, ZSWIM9, PDE11A, LEMD3, PZP, GPR50, SLC3A1, DICER1, DIDO1, SPDYA, RYR3, RUFY2, ACACB, USP51, PODXL2, ETHE1, CCNL1, KCNK10, KRT40, HMMR, CCAR1, NSF, RDX, TTC38, MAP2K2, FAM13A, ADGRB2, PLXNA2, TAT, SEL1L2, KLC4, KDM2A, SEMA3F, USP32, DPYSL2, PRRC1, OOSP2, RBM25, HERC3, NSD1, DNAJC11, OAS1, PLPPR4, TRIM45, STT3A, HEATR1, PLEKHG7, MLH3, MAP2K1, ASTN1, VPS13D, ACTR10, TAS2R1, AKAP9, PHLPP2, SARM1, IMPACT, SPEG, MROH8, CYFIP1, DARS1, MC3R, SRSF6, HPS5, LLGL2, HERC6, ITGA11, PDE4B, MAGED1, ALG13, SRSF2, PLS1, BARD1, VWA8, PCARE, ST8SIA4, LPCAT1, MSN, MAP2K6, PTK2B, UNC13B, SNRNP27, MYO18A, CYP19A1, LRP2, VMP1, ANKRD13C, COL11A1, SRRM4, RFX5, MCM3AP, KRT32, MAP2K3, ZNF697, MPP2, SEMA4B, GLIPR1L2, UBR2

Column: 41598_2017_5960_MOESM5_ESM.xlsx-Supplementary_Table_5-Unnamed_78
Caption: (PKSP) search to identify novel putative substrates of these kinases. The resulting search produced 1234**5**  Supplementary Table 5
Genes (34): GLA, ARHGEF10L, HMGCS2, GRIK2, CCDC7, KTN1, MMP19, AGBL4, KIT, RASA4B, MTMR8, LILRB4, PDIA3, ANO9, ETV1, HSPD1, FAT3, NLRP4, ELFN2, UGT3A1, NUP37, FAM135A, SPATA6, B3GALT2, CSF1R, GGCX, RAE1, LTO1, IQCB1, IREB2, ALAS1, RASA4, MLLT10, PRKDC

Column: 41598_2017_5960_MOESM5_ESM.xlsx-Supplementary_Table_5-Unnamed_79
Caption: (PKSP) search to identify novel putative substrates of these kinases. The resulting search produced 1234**5**  Supplementary Table 5
Genes (12): PECAM1, SRC, FYN, PTPRC, LCK, CD33, LYN, MCCC1, ARAP1, PAN2, NOXA1, YES1

Column: 41598_2017_5960_MOESM5_ESM.xlsx-Supplementary_Table_5-Unnamed_81
Caption: (PKSP) search to identify novel putative substrates of these kinases. The resulting search produced 1234**5**  Supplementary Table 5
Genes (32): GSAP, ZNF804A, HMCN2, MTMR1, FBF1, XPNPEP2, LAMA3, MICAL3, MYL12A, PTPN22, FBXO38, DAPK1, PPCS, PLA2G4C, CDKN2AIP, CAPZA2, BMP2, MYL9, FZD10, EFCAB6, MYL12B, NR3C1, RNF175, CCDC73, ANKRD30B, SEZ6L2, CNTNAP4, RIN2, ATP10B, SSH3, RPN1, OR2AJ1

Column: 41598_2017_5960_MOESM5_ESM.xlsx-Supplementary_Table_5-Unnamed_82
Caption: (PKSP) search to identify novel putative substrates of these kinases. The resulting search produced 1234**5**  Supplementary Table 5
Genes (234): SYNRG, POU3F3, SLCO6A1, HUWE1, TOPORS, P2RY13, SRRM2, TDRD15, BICRA, SAT1, ARGLU1, MEF2B, SPINK5, MTHFR, CA4, ZFP36, MECP2, TTN, SMG5, DNAI2, SYT17, CHPT1, RTN3, OR10A4, GUCY2F, MYL12B, FLT4, TXNDC11, GPR161, CCM2L, ZSCAN22, NUP153, CEP112, OBSCN, PRICKLE3, DNMT3B, BRDT, USP24, HSF2, MUC19, RUNDC3A, MYL7, SBF2, PSG4, RBBP6, ADGRG7, PKD1, USP4, MAPRE2, TASOR, NHERF1, PLEKHG4, CEP295NL, PTPRD, ASAP1, RSPH10B2, TNRC6B, ZNF808, CCNB3, SORCS2, MYL9, REM2, ZNF395, PDE4B, PPARGC1B, FAT2, PPIG, THOC2, VAX2, FLNC, LOC101059915, FAM110B, MYL5, ARHGEF11, KLHL31, UBAP2L, SPG11, GPR156, MEOX1, RABL6, CDRT4, OSBPL6, KMT2A, CDY1, MYL12A, ATP2B3, EFCAB6, OAZ1, C19orf47, CMYA5, RMDN2, SETBP1, FAM111A, MYL11, AMIGO3, PARP4, RSPH10B, VPS54, TRIM22, KIAA0513, NR3C1, SENP1, MAP6D1, INPP5F, RLIM, UBP1, GPR83, SLC36A3, LUZP2, SLC67A1, DTX1, SMCO2, CWC22, CASZ1, ANKS6, DAPK3, S1PR3, ZC3H18, AGRN, GPR179, FAM120C, DENND5A, LOXHD1, RAB43, TXNRD1, ITGAM, TSSK2, UVSSA, INTS3, RUBCN, VWA3A, HELZ2, SACK1H, MTSS2, STON1-GTF2A1L, ZMYND8, VAPA, HERC1, BAZ1B, ANKS1B, RNPS1, BORCS8-MEF2B, VILL, UNC80, ZZEF1, HERC2, FAM234B, CLASP1, MUC16, SENP7, ZNF280D, PCDHA13, SYNE2, PIK3CD, FLNB, PCDHA5, PARG, SUPT16H, MAP3K3, C9orf43, MAP4K4, NET1, CETN1, CCNT2, PDE3A, MBD5, ABCB5, LRTM3, LAMA1, WNK2, ACSM6, FNBP4, TCF20, OLIG2, MEAF6, INPP4A, GTF2E2, POU3F4, KLC1, SRSF8, PDE4D, TG, PDE4C, FOXI1, PDLIM7, RMP64, SIM1, DNAJC6, BRWD3, KCNJ1, CCDC192, MAGI3, GPBP1L1, VPS35L, PDZD9, ZNF687, STON1, FAN1, TCP10L, EDAR, IQCE, COBLL1, SUN1, CABLES1, CDY2A, SMG9, FAM110A, GPATCH1, SVIL, KIAA1217, FOXO4, NOTCH2, TMEM214, POU3F2, OTOF, PER1, DIDO1, PKD2, TANC1, ATRX, VAV2, MUC4, IRS2, ATXN7L2, TAB3, KCNQ2, SHANK2, CSPP1, DENND3, MEPCE, EDC4, FBXW9, TTC39B, IER2

Column: 41598_2017_5960_MOESM5_ESM.xlsx-Supplementary_Table_5-Unnamed_83
Caption: (PKSP) search to identify novel putative substrates of these kinases. The resulting search produced 1234**5**  Supplementary Table 5
Genes (40): INPP4A, RTN4RL2, SPATA2L, BAP1, ZCCHC14, PTPRD, H3-3A, NEB, EP400, BAIAP2, RASIP1, ZNF148, MORC2, POU2F1, GARNL3, H3-3B, H3C1, TRPM4, ALDH2, KMT2E, MYL5, H3-7, PRKAR2A, DYRK2, FBXO28, H3C15, WDR25, ACTL7B, MYL12B, H3-5, GRIN3B, GRIN3A, ACAD10, MUC19, F8, MYL9, AMOT, MYL12A, MAP2K4, H3-4

Column: 41598_2017_5960_MOESM5_ESM.xlsx-Supplementary_Table_5-Unnamed_84
Caption: (PKSP) search to identify novel putative substrates of these kinases. The resulting search produced 1234**5**  Supplementary Table 5
Genes (2270): RNF213, PPRC1, ZNF280A, MSTO1, OFD1, GCC2, AMOT, PIF1, ADAMTS12, TJP2, RPS6KL1, PELP1, MARCKSL1, HCFC1, NKX6-1, GDF2, ADGRF5, ZNRF3, BAZ2A, MT-ND4, NAGLU, TBC1D17, KMT2D, FOXO6, HS3ST3A1, TMPRSS7, ITGA9, CCNB3, MT-CO3, SLC5A2, HOXA11, MGAM2, UBL7, ZNF512B, RTEL1, BRWD3, SV2A, OR5H6, KAT14, INCENP, CYB561, ANK2, TRIM28, PWP2, GDF15, HNRNPH1, UBQLN4, PRR36, TRIM37, ESYT1, SHB, NIBAN2, FOXRED1, NPAP1, SLC35B1, CWF19L1, CCSER1, RFLNA, SKIDA1, WDR77, SCNN1D, CCNG2, MRPL49, CEBPD, RANBP10, PPIP5K1, IGSF8, VASP, CACNA2D3, WAS, KLC3, MROH5, PPP1R12B, LGALS8, RYR3, BRME1, ZNF157, TADA2B, RBM41, SKIC2, CDH2, RPN2, DPYSL4, CHD6, SLC4A11, BCL7C, SNPH, OR4A16, AIMP2, CACUL1, MAGEA3, MAGEA6, CXCL16, CSF3, DCHS1, USP9X, ANKS6, HGFAC, WFIKKN2, GPRC5C, SPTBN5, MUC1, FOXK2, VIL1, BICRA, ZSCAN9, MAP2, CPLANE1, DMRTC2, MLXIPL, LARS2, ZNF280C, SSBP4, RIC3, DENND5A, DALRD3, ENTREP2, TIAM2, THBS2, MGP, HRNR, SSH1, CCDC71, ODF4, NR2C2, NCOA5, EXD3, SYNPO2L, PNMA3, GINM1, AZIN2, GON4L, ADAMTS7, ZDBF2, SPATA31C1, GORASP1, ARHGEF10, STAB1, EEF2KMT, ZNF609, MUC16, TRIO, SENP5, PCDH8, KIAA1671, ZBTB14, SMPD1, SPEN, IFI6, BMP7, DLGAP2, SYNJ1, SEC23IP, PLEKHG2, RSKR, MAP3K21, ADNP, SSUH2, GCKR, UNC50, ARHGAP32, OR5AS1, DUSP7, GPR137C, VSTM2B, OR5F1, ALPL, ZBTB48, UBAP1L, NLRC3, NFATC3, SPATA31D4, HSPA1B, C1orf174, ERVK3-1, CSNK1G1, ASAP1, QSER1, RBM15B, CCDC57, NISCH, SCNN1A, GJA9, IL1RAPL2, APOE, SLC4A1AP, TNC, ASH1L, NUP153, ZDHHC8, PRRC2C, PARP10, FIGNL1, UTP14A, SEZ6L, NEXMIF, CEP250, GANAB, PAXIP1, MUC17, CCN4, ARHGDIG, CCL19, ITGAD, IGF2BP2, CEP350, DSG1, NCOA6, DPYSL3, LDB3, DENND1C, UNC5B, PML, PIP4P2, CGREF1, ZNRF1, RNF146, LILRA6, ZBTB39, CREB3L3, LRRK1, GPRIN3, PKD1, PRSS8, PAPOLA, NLRP1, RALGPS2, TBX3, ATXN7L1, RNPS1, MEGF6, BLTP1, PIGG, MGA, VIPR1, SYT3, LAD1, PRDM10, SIGLEC10, PDK2, XPR1, EIF4G1, CACNA1G, MYO5B, DDC, PLAG1, SZT2, KREMEN2, LRRC36, FAM124A, ZNF575, PIDD1, SLC35G4, RGL3, RFWD3, NTRK1, AP2A1, MSH6, GSPT2, SHROOM1, MAP3K11, ATRX, TBC1D25, PLEKHA5, IGDCC3, COBL, CSRNP1, RPS6KB1, CD34, SALL1, VTA1, CHEK2, TAF4B, CCDC60, AAMP, KCNA6, TNRC18, RGS12, METTL24, MERTK, PTPRS, GLIS2, HECTD4, RGMB, TRAF3IP2, PAX4, DNAAF2, KLF3, CDK2AP2, AMER3, TLE2, BRPF3, PHLDB1, TAOK2, MAMSTR, SLC4A5, CTTNBP2, ATP6AP1, TTLL6, MCM3AP, DLAT, GTF2E1, ACRBP, HARBI1, GREB1, PAICS, NUTM2B, NUB1, RFXAP, SFPQ, DHRS13, PIK3R2, CHAF1A, ZNF683, NEUROG2, PPFIBP2, CENPF, POU6F2, GRM6, C2orf76, AP5Z1, SPATC1, VSTM4, TAF6, SELPLG, C8orf34, TMEM74B, DMRT2, GAPVD1, CSNK1G3, TIMM50, SLC23A2, CDC37, CEP85L, PCNX3, RRP12, GATA3, SHKBP1, NEUROG3, TRAF2, HAUS5, PCNP, ITGAX, RNF19B, MADCAM1, CFAP20DC, NELFA, CDK13, POU2F2, PDE2A, SLC4A2, LOC102724159, PLCH1, CCR10, LAMA4, TNFRSF8, AHDC1, TRIM71, SMTN, FBXW9, MARK1, ERICH6, TRIM66, STAB2, ITGA10, POU2F1, IGSF5, CCDC187, SYDE1, RBM44, CELSR3, CD27, DGKK, KIFC3, CBLL2, AVL9, SSC5D, TUBGCP2, FOXO3, CLCN1, VSIG8, ZNF516, PTPRD, PRKCA, MPDU1, WWC3, EHHADH, BIN2, UBL4A, RARG, AGBL5, SCRIB, CNKSR2, FOXI1, MCM10, ITGB4, ERN2, JMJD1C, KRTAP4-16, OTOG, CCDC190, NCKAP5L, MDC1, TSC2, NDUFC2-KCTD14, SAMD14, TCP11X1, PHF21A, ULK2, C15orf62, STRIP1, TCP11X2, HYCC2, CDK5R1, KANK3, EPC2, SNAPC4, GATA4, EPB41, PHACTR2, PPFIA1, SNTB2, UVRAG, TMUB2, GPR39, PPIG, TRPM1, CNTN1, NPAS1, PLEKHG4B, MSANTD1, MDM2, BCAR1, SNTA1, SLC2A1, MAST2, THADA, ZMYND8, RIN1, PLEKHG4, IPO11, ARAP3, REXO1, HDAC7, HELB, SDC3, PPP1R37, E4F1, ABCA13, ZC3H10, KAT6B, BCOR, DOCK6, TANC1, TCOF1, MAP1A, USP36, CCND3, IL2RB, MPP3, GUCY1A2, CPSF2, RBM19, NEURL1B, NUP88, ATF7IP, SPATA31D3, PITPNM2, RFLNB, IRS2, LPIN1, USP8, TECPR2, SH3RF3, GCM1, OR2B6, CLASP1, PRDM1, SPACA3, RIMS4, FHOD3, TSLIG3C, FOXJ3, SLFN13, THPO, GGT5, AHNAK2, PLK5, NECTIN4, KBTBD6, COQ8B, CSF3R, SCAF1, PCDH15, NTRK3, BACC1, GNAS, CSNK1A1, TUBGCP6, WDR83, ITGA3, IFI27, CAMK1D, TAB3, NES, RTL8C, AMMECR1, CDT1, IRX5, UGT1A7, DGAT2L6, DCLRE1C, ARHGAP17, ARHGAP21, LPIN2, CACNA1C, PROB1, NR5A1, TUT7, TMPO, TLE3, TNFRSF25, RAB21, NAA11, TFE3, LIME1, GABRQ, SPATA31A1, VWA3A, DMRTB1, TWF1, TNRC6A, CDK5RAP2, CATSPER4, ARFGEF2, DTHD1, SNIP1, ATRIP, GRAMD1B, FAM86B2, ZBTB40, WHAMM, KIF18B, MAPK1, PPP1R15A, BDH2, NUTM2A, PCED1A, MADD, PPFIA4, RP1L1, CROT, ARID3C, RHOV, CTU2, BTC, TNNI3K, ELK1, CSPG5, TDRD6, UBE2V2, DNAH14, SAP130, PRICKLE4, KIF19, CDH19, MEIS3, GCDH, HOXD3, SCAF8, HYDIN, ZNF843, MYH11, TNFRSF10C, JPH2, FAM120AOS, PPIP5K2, WNK4, DCTN1, NOP53, CARS1, CDX2, ITGB1BP1, PTPN7, FAM193B, NOTCH1, HCN3, PRRT4, PACS2, SYTL1, DMAP1, DOCK7, SMTNL1, DDX54, NR2F6, CALCOCO1, NUMA1, BRAP, NYNRIN, ZSWIM4, PLEKHA6, GRID2, NXPH2, EXPH5, SHROOM4, PRMT2IP, CPEB3, TRIM4, CUL4B, PDZD2, ARMCX4, STK11IP, MUC3A, HOXA6, CCDC142, SATL1, FRAS1, TJAP1, KIAA1217, TNFRSF19, ANKIB1, POLQ, GRB10, ABCA12, DPYSL2, LMNB2, CCT8L2, PHLDB3, TMEM245, USF1, MYO15A, DOT1L, TP53I13, ZNF583, OR2B2, NFIC, SOBP, RAB11FIP1, PCNX2, KIF3C, CKMT1A, TCF7L2, HLX, TP53I11, MTMR4, KLF12, CCNF, DOCK5, RIMS2, GIT1, CEP68, HELZ, DMP1, NR4A3, TBX20, ATXN1L, C16orf82, ZNF185, EMSY, AADACL2, IL18BP, PALB2, CORO1C, TSACC, RIMS1, EVC, FAM91A1, PLEKHF1, CATSPERG, BLNK, GTF3C1, ZNF474, WNK2, ZNF236, SIK3, WNT6, LSM14B, C1orf167, RBM25, PER1, MPC1L, RAN, TMEM154, RAPGEF6, GTPBP2, CNGA3, TRIM47, OXSR1, APPL2, TMEM255B, CLCN5, CASR, TMTC3, STK32C, INF2, PI4KA, PRSS38, TMIGD1, NPR1, DEPP1, ICA1L, UGT1A10, SACK1C, TMTC1, PLEC, TTC39A, HMX1, GAS2, PRRT1, ERVFRD-1, MUC5B, MTX1, BEAN1, PRB1, PCSK4, SGK2, P2RY2, MAP2K4, ARPP21, TMEM8B, IGF2BP1, MAJIN, PARP4, ARHGAP33, PARP14, KCNH2, MISP, FREM2, ZC3H12C, RENBP, PRRC2B, PSMB5, CSNK2A3, ADAMTS13, DOCK3, SMC3, MACF1, PHLPP2, ABCA1, MT1M, SALL3, HNRNPUL1, MCF2L2, USP42, UNC80, ENTPD5, ADIG, OVCH1, LHX1, B3GALT4, ZBTB38, EDA, RABEP1, TANC2, TM7SF2, VAPB, DYNC2H1, KLHL14, AMER2, RREB1, ITPKB, PRAG1, YY1AP1, MYBPC2, SPATS2, NOTO, SCAPER, PI4KB, IRF9, FRMPD1, PTPRZ1, ROBO3, BMP6, MUC3B, DLC1, AADAT, E2F5, PLAGL2, PPP1R3D, ANTXRL, GATA2, ACD, PHETA2, SIPA1L3, RALGPS1, RYR1, LRRC47, FOXM1, TMEM108, LAMA1, CXXC5, EGR4, FHIP1B, PIK3R1, SYN3, CCNK, PHRF1, COLGALT1, MICAL2, IFT80, HSPA12A, MYCL, CNGB1, SMG8, NUP188, LMTK1, ZSCAN5C, HERC2, ANXA5, MYRF, NKX2-4, RSPH4A, PLD2, KDM3B, CSTB, IVL, USP24, PLIN4, MUC4, NINJ1, RPA2, ABLIM2, SQSTM1, RASGEF1B, POLR3GL, DLG5, GPSM1, URB1, CD1D, FAM171A2, BRD2, MAGEA12, RIMBP3C, ARHGAP27, CCN5, TGM2, DAAM2, MGMT, MAP3K1, RHEX, FRMPD3, PPARGC1B, SKI, LOC102724428, EMX1, MTSS2, ADAR, SLC9B2, ZBTB4, SOX9, CITED2, MAP3K7, ACBD3, SCML4, MCCC1, IL12A, PCNT, ZNF541, POU2AF1, MTMR3, CMYA5, MRGPRX3, AVPR2, EP300, CSNK2A1, PLEKHG1, BAZ2B, SHISA8, AP1B1, ADGRV1, HSPH1, GPATCH2L, NEUROD4, SPATA31E1, DGKQ, UNC45B, ABCA10, DZANK1, USP32, HSPA12B, PDCD6IP, LPIN3, PEX14, RSF1, MTRR, SHROOM3, TNK1, FOXI3, NHSL3, NUTM2G, NRIP1, MAML2, IRAG1, CFAP54, ZFAND4, ADAD2, PBX2, PVR, ICAM5, PLEKHA7, RAD51D, SPECC1L, PHF21B, ZNF142, MMP19, RBM14, GRIK4, BMP2, GAB1, LAMC1, LRPAP1, SRRM4, RC3H1, C17orf100, ATG13, KIF1B, C12orf71, TDRD9, BIN1, EVL, FAM221A, HCN4, OBSCN, ZFAND3, NOVA2, PRR35, TACR1, PCDH7, MTFR1L, USP16, RALGDS, CHCHD2, MAMLD1, SEMA3G, EPRS1, CCDC88C, IGSF9B, BICRAL, TOGARAM1, APEH, HMX2, FRYL, NUFIP2, LRRFIP1, CASZ1, ZNF445, FSD2, PCDH11Y, EIF2AK4, SP5, BOD1L1, TMPRSS11B, ATAT1, NANOS1, NR1I3, TRIM33, SYNRG, TAGLN3, PLXNB1, FMNL1, TNRC6B, SEC16A, NFXL1, TSHZ3, SETD2, PROSER3, MPDZ, KLF18, FOXN4, RNF133, MYRFL, KLF16, TRMU, HOXD10, MTF1, DTX3L, TET3, ZNF385C, CDC42BPG, PDZD7, CENPT, PPP1R3F, CAMTA2, POM121C, NEURL4, KLHL29, ZSWIM6, MAP7D1, MAP3K6, OTUD7A, TRIL, AMER1, IL16, CCDC74B, GYS2, SRM, MAP4K4, DNAH3, ARHGAP45, CAPN8, CCDC159, CSNK1D, MLLT10, SEZ6L2, MAL, MAST3, KLHL33, PITPNM1, GIPR, SP8, DYSF, SYNE2, MAST1, TET2, TUB, ADRA1B, CKMT1B, FNDC1, IGFN1, TICAM1, HEG1, GATA5, APBB1, DAGLB, MAST4, MYO15B, PRG4, OSR1, PRRT2, SP7, TSC22D1, SRRM2, DVL2, TPCN1, C11orf87, PRRT3, CREBBP, ARHGEF4, SP4, OXER1, BARD1, VCAN, TEKT5, RB1, DSG2, PARM1, TLR7, PATZ1, TRPM4, ASXL3, SALL4, GOLGB1, CSNK1A1L, CRACDL, ASXL1, SUPT5H, GDA, ENSA, CLDN8, PRR14, PLEKHM1, NUP50, CHD9, ANKRD50, RCC1L, USP54, TCF12, FAM149A, ITSN1, ERBIN, ALPK3, ZKSCAN3, P2RY4, MYH10, DCDC1, UBAP2, SYT7, RB1CC1, SRMS, GAB3, TLX2, MMUT, CALHM5, DENND4C, BRAF, GRIPAP1, ADAM22, CEP63, GRXCR2, BIRC6, COPG1, KANK2, KASH5, CLMN, R3HDM1, MYPN, FAAP100, SNAP91, CROCC, TBC1D8, MEGF8, PGK2, ZNF335, ARHGAP4, SMG7, UBE4A, PDE12, STOML2, TCERG1, NID1, KNG1, DLL3, HABP2, EML5, MUC20, ST8SIA3, CAND2, ZNF775, CDCA3, SPHK2, PDILT, MAD2L1BP, AFAP1L2, TTLL8, HELZ2, ZNF35, PPFIA2, DISC1, EGR1, PPP4R4, MEI1, FAM13C, TRMT6, WIPF3, MLLT6, CRY2, PDX1, PHLPP1, NFATC1, MIER1, ZIC1, HCFC1R1, ARAP1, TGIF1, IL2RG, SNX2, TRAPPC12, SUSD3, ARAP2, RPAP1, ABCA9, DMKN, NLRC5, FOXC2, TMX1, PRR33, SLITRK3, CFAP73, KLF6, TGFBI, RIPOR3, IL4I1, ARID2, YTHDF2, MTNAP1, KLHL1, TOPBP1, PATL1, MSL1, TEK, PGK1, KLF7, INSM2, DTNA, FAM227B, HIPK1, CAMTA1, UBXN4, NOVA1, SHANK3, KIF20A, COX10, VPS9D1, SLA2, CELF6, CECR2, TUT4, ETV1, NAV1, GGN, PXN, PNMT, PHF20L1, PURA, BCLAF1, KCNG1, PI16, MTMR14, EFEMP2, SOX5, NBEAL2, MRC2, UBR4, UBQLN3, PRR7, AKT1S1, LHX9, CORO7, GLB1L, C8orf58, ELF4, BICDL2, GRM5, TOM1L2, GPR143, KLHL34, ENTHD1, MIA3, ERVFC1, DST, DNMT3B, HUWE1, TERF2, SP1, MEF2A, AFDN, NSD3, EVI5, SPTA1, TTF2, TECTA, AGAP3, SBNO1, CDC42EP3, ZNF544, DENND4A, ARHGEF12, BAD, ZSWIM7, IL17RE, MAN1B1, TBX18, SPATA31D1, TEX14, KIF26A, MATK, ZNF503, USP50, MYO9A, KCNV1, NHS, RBBP6, NCOA1, SLX4, SLC43A3, RTN4, RIT2, SLC22A9, PAK5, NDUFS7, CEBPB, CNKSR1, LY6G5C, PPFIA3, LYSMD1, OTUD1, KMT2E, PLEKHH1, ZNF408, ABCA2, HOMEZ, USF3, WDR44, ZNF831, PHF10, SERPINA10, PCDH11X, KCTD11, RBM33, CHAC1, FOXA1, ARVCF, ITGA7, LMTK2, MED25, CHTF18, BLTP2, GAREM2, TRAPPC8, NOS3, LOC400499, SRCAP, KCNK4, AQP5, AUTS2, SLC9A1, CIRBP, RBL2, ADHFE1, CLCA1, SYMPK, NEU4, PCLO, FLYWCH1, BAG4, GGA3, TRERF1, SUMF1, ECI2, RPS6KC1, RUSF1, SLC6A19, MLNR, KIAA1549L, PTGDS, MAGI2, ABCC6, RPS6KB2, AOC3, GIPC2, COQ5, SOX6, TACR3, DCC, DDX11, RIMBP3, SIK2, PALLD, NAV2, MUC5AC, ISCA2, PSD3, ECM1, ZFP69B, TEAD2, FRMD7, GPRIN2, HIVEP2, FGFR3, MINDY1, UBR5, LRP4, OTX2, EYA4, CDH22, SNAPC3, MED15, PLA2G15, ENG, SCLY, TIGIT, ANO8, IRF1, RALGAPA2, ACSL4, ZCCHC2, CITED1, ZIC5, CELSR1, MALRD1, FAM184B, HLA-A, ZFHX2, SMG1, AQP2, IRF7, ZNF444, HSF4, MAPK8IP2, SIGLEC12, PPP1R12A, UMODL1, F10, NR2F2, KNL1, PITX2, TRIM31, NOL4L, RBM34, LY6D, DUSP8, SP3, SORBS1, ZNF280D, UBN1, MAPK3, HES3, SBF1, SMARCD2, CLEC11A, COL6A6, PKP3, ZKSCAN4, OVOL1, DIAPH1, AVPR1B, FOXS1, NBR1, PIGO, RYK, FOXL2NB, CYGB, SETD1A, HEATR4, NACAD, NPC2, ENAH, FBXL8, MRPL4, PTCRA, RPA1, AGAP2, MEF2B, ATP1A3, SYT16, FRMPD2, TCTA, BAG3, VPS11, CEP126, ASB12, PPP2R5D, ASIC3, SBNO2, PRB2, NCOA7, RFX6, SYNM, STAC2, NPBWR1, HCN2, TMEM74, PRKAG3, ZP1, EXO1, TARS3, ELMO3, LOXL3, ZNF800, ALPK2, PTGDR, RTN2, RGS3, NAGK, MYBBP1A, TP53BP1, PLCZ1, TLN2, ANG, CETP, SRRM1, DDX28, ATG2A, TSPOAP1, TLN1, INPP5D, UNC79, NRG3, RAPGEF2, GLYATL3, SSRP1, OXA1L, MYOC, PRR5-ARHGAP8, BCL2L12, NSUN2, ZNF462, SUOX, TLCD2, CENPU, FLG2, GMEB2, TRPC1, WWC1, KLF10, TMEM132D, SLAMF6, FOXR1, CASKIN2, HIVEP3, FBXL12, EFR3A, FAM156A, CREBRF, TBXT, FAM114A1, SEC24B, PTPN3, SOX11, TRPS1, DUSP10, TBC1D10B, DMWD, BNIPL, SYNE1, PEAK1, HOMER2, ALPG, TMEM236, KCNMA1, DMXL2, NUTM2F, TRIM24, TOPAZ1, WWTR1, SGO2, ALDOA, IGFBPL1, SLC1A5, ZC3H8, NYAP1, ZNF414, ADGRG4, RELCH, PDE4A, TFAP2C, FCRL1, RIPK2, TEPSIN, ZNF446, NUP214, PROSER1, PPP1R13B, RNFT2, CUL9, CSF1, ATF5, PROC, INSIG1, LARP1, ZFHX3, CD300C, POLR2M, PHC1, SLC46A2, CCHCR1, PI4K2A, ZNF274, DACT3, ARHGAP29, PLEKHG3, MAPT, GPR50, CBLN4, NT5C1B-RDH14, C4orf50, EWSR1, DLGAP4, PGCKA1, NCOR2, FAM86B1, SRGN, HSPB1, SPATA31A3, TRABD2B, BBX, RNF169, HGS, DOP1B, MCM9, UTP14C, KCNJ6, C3orf22, RANBP2, SDK1, NR6A1, NLGN3, NHSL1, KCNN1, ZCCHC8, CDHR2, MRPS27, TMEM44, ATXN2L, KRT78, MMP11, WDR20, CCDC102A, HLA-B, CHD8, CSNK1E, PLD6, GIT2, NLRP2B, ZNF362, IMPG2, C3orf70, EPHA8, ZKSCAN5, ABCC10, C1QTNF12, ZNF692, DUOX2, TNS2, FAM184A, CEP162, PLEKHS1, EFS, IL20RB, CFAP97, RLIM, ZNF316, PHF8, RNF167, SRCIN1, ABCA8, IL12RB2, MYC, SLC12A4, SELENON, RAB11FIP3, KRABD3, TBPL2, TANGO6, ZNF384, CHIC1, LRRC4C, SMG6, WNT10A, GLI2, PTPRC, SKOR2, S1PR5, ATXN7, C2orf81, NIT1, NODAL, ARHGEF40, FDXACB1, RAB44, KNDC1, P2RY1, AUP1, EXD2, CDHR1, CHD4, NIBAN1, ENDOV, PDGFA, DOK3, XYLT1, SF1, SENP6, TTC28, HOXB5, SPATA31A6, CTC1, CCP110, EPN1, CRTC1, KMT2B, POLR3D, PARP6, EPB41L1, NFAT5, CDHR5, CIAO3, DYRK1B, RNF182, STAC, QRICH1, RGS19, R3HDM2, FSIP2, SEMA4C, TSC22D4, ROBO4, RPS6KA4, WWC2, TRIP10, SPAG5, SIX4, TTC3, LY9, YAP1, PDLIM2, C2CD2L, ERCC6L, YEATS2, CLUH, CINP, MAGED1, ANKRD40, FBLN2, SIGLEC11, CDX1, MUC7, USP1, MSL3, ARMH1, FOXE1, DOCK1, MARK3, USP34, ZC3H18, CASC3, ZC3H13, LIPE, TNS4, SEC31B, CAMKK2, VPS50, MEX3B, SOX13, ZFHX4, CDH7, FHIP2A, CORO7-PAM16, DENND2B, CSF2RB, ADAMTS5, EVA1A, SMARCC2, ASPDH, ZNF385B, PCBP2, DLG1, NPY, SLC19A1, FUS, KCNAB2, GK5, NOTCH2, HERC1, SUN1, TMBIM4, HAL, PRDM2, ADCK2, TCF4, TMEM184A, FLG, NEIL2, CCDC74A, PJA1, ZFPM1, ZBTB2, SPEG, SRRM3, PLEKHA4, ZZEF1, NAA16, BSN, NADK, SLC25A20, KIAA0319, TLE4, ABCC12, DMBT1, ATF7, TUT1, CIART, TRIM16, ARHGAP23, ANKS1B, STRC, APC, FAM222A, VAX2, PDXDC1, HS1BP3, TEX28, CHAMP1, TPRN, SRXN1, CPEB4, CDC14A, AMOTL2, PABPN1L, RPIA, ASXL2, NEFL, KLF4, DSCAM, RHOBTB2, TACC1, RFX1, FMN2, IRF2BP1, TCF23, HNF4A, BCL3, CBX2, TSC1, TSPO, VKORC1, STRA6, JADE2, NSD1, FANCE, UBE4B, CEACAM1, TTBK1, PRPH, BZW1, TNKS2, CTTNBP2NL, ANKHD1-EIF4EBP3, SLC26A1, FUBP3, INO80D, USP6, TRIM69, ZNF532, BUB1B-PAK6, FOXN1, TRIM11, ZC3H3, SYNPO, BEGAIN, CSRNP2, FEV, SGSM2, ITGAM, ARSA, VASN, SETDB1, NAALADL1, OSBP2, MRAP, VPS37B, KMT2C, LILRB3, ZFP90, FAM193A, DZIP1L, CYB561A3, AP2B1, BAG6, CACNA1H, LTBR, FAM117B, MUC12, BCAS3, VILL, DEPTOR, ARHGAP39, WDR6, KIF26B, FAM89A, INS-IGF2, SEMA4B, NUP42, PAPLN, DMRT1, LTBP4, SHC4, SLC1A4, PSPN, IRAK1, POLG, GDAP1L1, CHD1, SPTBN1, BPIFB1, YLPM1, ANKRD13D, INTS12, SPATA31A7, LIMA1, NUP54, KRT80, U2AF2, CIMIP2A, DDIT4, UTP20, CLIP2, ZBTB44, RIMBP3B, UGT1A9, RNF157, POM121, MIIP, SPAG8, CSRP1, ADGRD1, CRMP1, MINDY2, FRMD4A, UGT1A8, PNKP, TRAPPC9, ACTN1, BNIP5, NACA, EP400, ACE, SYT8, ZSWIM8, ARHGAP8, SLC35F1, FARP1, RANBP3, SLC22A12, RAB12, SLC17A7, TMEM179B, TNXB, EIF6, MED16, NCCRP1, TMEM59L, SHANK1, USH1G, DIP2C, CIC, ZFR2, ARHGEF15, TNS1, SLC6A7, DNHD1, SNRK, TGFB1I1, TMEM164, SSTR1, MTSS1, SMNDC1, CCDC66, TJP1, LYVE1, NT5C1B, INSIG2, KIAA1549, MED13L, LILRA2, ZDHHC2, LYST, PODXL, PPM1D, NDRG1, ARHGEF17, GPR137B, WDR81, ADGRF3, VWA5B2, TNFRSF1B, SYTL5, ADRM1, TMEM181, RAI1, OR4K3, CACNA1I, MRTFA, EIPR1, HHIPL2, SH3BP1, KCNH3, ARHGAP12, WASF3, TMEM121B, TNIP1, SETX, ZBTB21, ERBB2, RAB11FIP5, TICRR, NALF1, MAP3K9, EZHIP, IGFBP1, FARP2, DDX60L, ZDHHC14, ZNF212, GARIN3, PHOSPHO1, SMAP2, KIF1A, TTN, KHSRP, CTNNB1, TMEM14B, LRRC4B, CASP6, SMARCAL1, AFF1, SPATA1, SLAIN1, RAB36, PSD4, SLC16A11, MYH9, C2CD3, C1orf198, SHMT2, CABYR, PLXNA3, BORCS8-MEF2B, CELF1, MEIOSIN, IKBKE, TENM3, MTOR, PRXL2C, BCORL1, PRIM2, IPCEF1, UTY, EML3, ROBO2, RAVER1, TMEM145, KIFBP, MAP2K3, USP45, NONO, OR4F5, CUX1, BRCA2, CTAG2, C2CD4D, CEP170, FBXO42, ZMIZ2, CABIN1, ADPRHL1, TMEM52B, RC3H2, LZTS2, RAD51AP2, TM2D3, ATP5F1B, OR51F1, HSPG2, TSPAN10, NPTX1, SETD1B, SLC25A43, USP4, MSGN1, CD19, NFKB1, IER3, MAP3K5, RUSC2, CCDC180, KMT2A, CDX4, FAM186A, COL27A1, IL17RA, TCP11, SYNPR, MXRA5, NCAPH, PRR19, ZBTB22, APOA4, KAT7, IMPDH1, IRF4, LRFN4, ZBTB9, CSNK1G2, CNNM4, WDR97, PDE4DIP, GJA3, ZFP36L1, PLEKHG5, ACADVL, TAPBP, CRYGN, SPATA3, F2RL3, CHD3, HJV, STK36, CEP152, PHF1, EIF2B3, ZBTB34, C19orf25, BEST3, ZNF763, PTPRF, EDC4, EN1, MTCL3, PTPN23, BCL11A, LIMD1, HIVEP1, CCDC18, FOXC1, PPM1J, HOXB3, PRAMEF12, IL10RA, HNRNPH2, DIABLO, ENTR1, GOLGA6L2, NOD2, TNIK, C17orf107, MICALL1, R3HCC1, SYNGR4, PKP4, ZKSCAN1, CSPG4, ZNF574, MLIP, STT3B, BMPR2, TENT4A, ASPG, NAV3, TRIM27, DCST1, ARHGAP42, ADNP2, ZNF217, TNRC6C, HSPA1A, GNPTAB, OBSL1, MYOZ3, ARMC9, SAXO1, EEA1, DGKD, TCF3, TMEM14C, PHF2, PKMYT1, WDR7, RERE, DIPK2B, CASS4, CARF, HSPA6, SIK1, FAT3, PCNX1, ZNF839, NDRG2, STARD9, WASL, RBM20, ANK1, TMEM184B, ZNF469, CLCN2, WNT10B, NPHP1, TENT4B, MISP3, SSX2IP, UTRN, KCNJ9, CMTR1, TFAP2A, YIF1B, NUTM2E, PXMP4, KCNH4, ZNF407, RIN3, COQ2, VHLL, ZNF207, LMO7, PPFIBP1, SPATA31C2, SCN4A, MYBPHL, OGFR, WIZ, PCM1, ERI3, ABL2, NEB, ARID1A, MCM3, GSK3A, HFE, CCDC28A, UNC13B, PAX8, TAF1C, ALKBH6, FBRSL1, MRPS31, FFAR2, JPH4, C17orf75, TMCC3, VWF, PHACTR1, CABLES1, ZFP36L2, DECR2, QTRT1, DIP2B, ZCCHC14, ICE1, TNK2, CD160, OR4C11, SMG9, DMD, NOTCH4, CTDP1, DISP2, EVC2, ARID4B, NSUN4, TMEM266, RNF214, SYCP2, PIK3R5, GLIS3, SPATA31A5, WNK1, CELF3, LTBP2, ITGB2, CDK12, FREM3, THAP11, NPY2R, PROX1, KIF3B, SIX6, METRN, DENND2A, MGAT3, GRAMD1A, NECTIN3, FYCO1, CARMIL1, MAFA, SUGP2, MTCL1, RFXANK, MRPS35, TEAD4, ARHGAP44, PDGFRB, HOXB2, TEP1, APOBEC3B, DBP, VWA7, NTSR1, PERM1, SPAM1, SFMBT1, FPGT-TNNI3K, PTAR1, ANK3, PGLYRP3, NMT2, ANKRD17, OSTM1, CLASP2, CERS2, GIGYF1, TEX264, TBC1D4, PITX3, ZNF865, KRT74, CDSN, CAPN11, COL16A1, IL20RA, INO80E

Column: 41598_2017_5960_MOESM5_ESM.xlsx-Supplementary_Table_5-Unnamed_85
Caption: (PKSP) search to identify novel putative substrates of these kinases. The resulting search produced 1234**5**  Supplementary Table 5
Genes (465): WWC2, KIRREL3, COL1A1, CORO7-PAM16, CCSER1, EYA1, NFKBIA, EML2, PPP1CB, WFIKKN1, C11orf58, TSKS, GUF1, CHD4, BRWD1, SRSF4, OBSL1, KIF16B, PNN, DNAH10, LRRC41, HES1, ZNF770, STAB2, WDR27, ERC1, KDM3B, DAPK1, MUC4, FHL5, IGSF10, EIF3H, ATXN7, EIF2AK4, CDKL5, SPTB, KIF7, ADAMTS3, KRT28, SPATA31G1, RLIM, KMT2E, DCHS2, ACD, INSIG1, IRS1, PCDH15, UBR5, MUC5AC, SLAIN1, GFRA1, SLC4A3, PDE3B, STARD13, OTOG, SRRM4, KIF1A, ZNF230, VIPR1, CTDSPL2, MXRA5, BCOR, RAB34, LCE1E, DDX3Y, KRT72, PTEN, ACACA, ADAMTS13, TJP1, SPCS1, PAPOLG, CORO7, RBM20, ZNF624, LOC400499, CHERP, POMC, PPP1R2C, RTN3, TDRD6, CEP350, ACVR1B, ZNF214, NUP93, TARBP2, KLHL4, ADGB, CXXC5, GLTP, TTLL8, FARP2, SPTBN1, TANGO6, RETREG2, BHLHE22, PPDPF, IPCEF1, ADAMTS14, ALCAM, TSC2, DDB2, PLEKHA4, RPL28, LRRC36, ADRA1B, PRDM8, KRTAP5-9, HSPB9, SCAF1, LAMA3, ZNF592, PNISR, WNK1, FBXW8, C9, SUN2, RPL23A, RTTN, MYC, TNFRSF8, ATRX, LGR6, KARS1, LCE1A, HIF3A, PARP14, OLFM4, NCKAP5, PDE1B, GRIK2, SLC75A1, SPEN, CHRNA4, TEX13A, GOLGA7B, PPP1R14C, ALX4, MYO1G, DNAJB8, ARHGAP31, KBTBD6, RASGRF1, USH1C, REC8, EPS8L1, MACC1, ARHGEF4, KDM4A, USH2A, STARD9, BAZ2B, YTHDC1, DNPEP, CYFIP1, DHX38, CSF1R, VPS13B, CTAGE4, UBXN2B, NCOR2, MTSS1, CDH13, KRTAP5-10, WFDC3, SORBS1, GALNT7, RFPL1, ABCA2, PROSER2, PADI3, PLCB1, UNC80, PRRC2A, SOX4, SKI, LCE2A, GGT6, LDLRAP1, MTMR3, LCE1F, ZNF527, BICRAL, DDX4, OAZ2, GGA1, ETV4, TEX13B, PTPRK, NGLY1, RAB11FIP4, GDF6, MALRD1, SPHKAP, RASAL2, NMB, GMCL2, PCDHB7, ADCYAP1R1, RNF17, BMX, IMPG2, TRAK1, CHAF1A, IFRD2, FOXO3, DARS2, IFT88, HERC2, NHSL2, HDX, WDR12, CHFR, CPN2, TTBK1, BACH1, KRTAP17-1, KLHL26, CUEDC1, GRK2, JMY, TMEM245, RFPL3, CFAP44, KRTAP4-2, PELP1, SYCP2L, RIMBP3C, EEPD1, UMOD, ZNF613, NR3C2, SYCP2, HDAC7, GPR137C, TPD52, SUSD5, SLC4A11, UTP4, NRP1, RASGEF1B, IMMT, SYNJ1, ZRANB2, CDK5RAP2, TBX20, TNS4, TCOF1, PIDD1, NKTR, ROPN1L, SPTBN4, HECTD4, KDM6A, ZNF667, FAM161A, GPR18, NSUN4, SMARCC2, SH2B1, STOM, EML1, VWA5B2, SMTNL1, HMCN1, ZNRF2, PKHD1, CYBA, PRSS16, MANSC4, MAP3K1, ZCCHC14, CLEC9A, PCLO, SRRM2, MLLT6, MEIKIN, CNTN5, SMG5, SLC39A8, ZBTB1, CTAGE9, DCAF1, POU4F2, STIM1, BBS9, ABCA7, RNF10, COG6, MPND, DVL3, AHNAK, LMTK1, ADAMTS7, CARMIL2, TTC13, ERICH6B, MAGEE1, BRCA2, UNK, JPH4, PACS2, ZNF777, GCM1, PTGER2, OIT3, TUT7, PLEKHN1, TET2, IMP4, NLRX1, MUC16, GRK3, PHC1, LRRC39, DENND5B, GALM, TRIM43, PKD1, LRRC49, RNASE1, CAPN13, NAA30, THSD7B, LCE1D, WNT4, MAP3K10, TCF20, ZNRF1, SEMA5A, SELENOF, CLIP3, GNPTG, IL17RD, TRIM43B, TPR, ADGRA2, NLRP13, PKN1, NEURL4, BARHL1, SELENOS, AGTRAP, UGT1A10, JCAD, C18orf21, TYRP1, SCAF8, ATP6V0A4, RFPL2, WDR6, SRRM3, AGFG1, ATG9B, CDH24, RAE1, IFI30, RNF7, FLG, IRAK3, CCBE1, WDR90, FHOD3, SLC15A3, AOC1, NLRP14, SMAD6, NSMAF, DMXL2, TMEM200C, MUC3B, CFAP74, SEZ6L2, PHLDB2, RIMBP3B, LCE4A, FLI1, DMKN, TTN, SCYL2, RIMBP3, SALL3, MFSD6L, ZNF223, GEMIN4, LCE5A, YY1AP1, MTCL2, COL3A1, RALGDS, UBR4, ITSN1, LCE1C, PSME3IP1, GGNBP2, RBM15, CTAGE8, BCL6B, ZNF222, ZDHHC8, FAM227A, C17orf75, COX20, DDX3X, KRT10, COL17A1, EPS15L1, MEFV, PPARGC1A, NHSL1, DELE1, TMEM242, HUWE1, MAP3K13, RARRES1, LRPPRC, MEOX2, IDUA, MGA, TTC21A, C19orf47, ACVR1, SREK1, CARMIL1, FAM161B, ALAS2, SRSF8, ATP8B2, DOK7, PLEKHG5, KLHL5, MUC19, ALDH16A1, PLCH2, ULK1, ZNF221, NAALADL1, HOXA5, ZDHHC15, PCNX2, INTS12, CBARP, ZFYVE26, GCNA, PREB, RAB11FIP5, R3HDM2, LCE1B, DACT1, MDN1, TOMM70, SLC7A11, PWP1, KCNC4, LMNB2, GJA10, PLEKHM2, ELAPOR2, RNF181, FSIP2, STK17B, EMSY, ROCK2, FIZ1, MAST4
